Paper: PMC12294696
Source: Rummagene, which extracts columns of genes from supplementary tables. Genes are given as human symbols even where the study used another organism, and not in the table's order.

Column: genes-16-00848.nxml-Table_1-Gene
Genes (11): OAT COL4A1 BEST1 P3H2 PAX6 LAMB2 COL18A1 LRPAP1 FBN1 RDH12 COL9A1
